Paper: PMC11794435
Gene lists read by software from the paper's tables and supplementary files (Rummagene). Names were converted to human gene symbols, whatever the organism studied; row order is not kept.

Column: 41598_2024_80492_MOESM2_ESM.docx-0-Assay
Genes (57): CDCP1 S100A12 SULT1A1 CXCL1 LIFR CD5 CX3CL1 TNFSF12 LTA CSF1 OSM FGF19 SLAMF1 TNFSF14 TNFRSF11B CD274 IL17C CD8A CXCL9 STAMBP CST5 IL18 CCL2 TNFSF10 DNER IFNG CXCL10 CCL23 LIF NTF3 CXCL8 TNFRSF9 CCL3 CCL19 MMP10 CCL11 VEGFA CCL7 CCL4 CD40 CD6 CCL20 HGF TNFSF11 TGFA ADA IL12B CXCL5 CD244 AXIN1 SIRT2 TNF IL6 IL10 CXCL6 IL10RB KITLG

Column: 41598_2024_80492_MOESM3_ESM.docx-0-Assay
Genes (77): IL7 TNF IL10RA CD274 TGFA LIF CXCL9 IL20RA CD8A IL2RB CCL25 LIFR CCL28 CCL23 IL10 MMP10 CCL19 CXCL5 TNFSF11 IL12B CXCL11 IL2 CCL3 CCL11 CD40 CDCP1 IL5 S100A12 VEGFA SLAMF1 IL17A IL13 CXCL8 IL33 IL6 NGF CCL4 CXCL1 CD6 CCL8 CCL2 FGF19 AXIN1 CX3CL1 TNFSF14 DNER TNFSF12 IL10RB CCL13 HGF LTA CXCL6 STAMBP CSF1 CXCL10 IL17C CD244 CD5 TNFRSF9 KITLG IL18 TNFRSF11B NRTN CCL7 TSLP GDNF SIRT2 CST5 IFNG ADA TNFSF10 CCL20 NTF3 ARTN OSM IL4 SULT1A1
